Source: Rummagene, which extracts columns of genes from supplementary tables. Genes are given as human symbols even where the study used another organism, and not in the table's order.

Genes (10): ABL1, BCL2, CRK, FGR, FLI1, JUN, MAF, MAP3K8, NRAS, THRA
Column: v1.xml-Table_2-HGNC_code

Genes (7): ABL1, BCL2, FGR, FLI1, JUN, MAF, THRA
Column: v1.xml-Table_2-Ensembl_gene_ID

Paper: PMC2206252
